Paper: PMC3161691
Gene lists read by software from the paper's tables and supplementary files (Rummagene). Names were converted to human gene symbols, whatever the organism studied; row order is not kept.

Column: cmo-2-2008-335.nxml--Gene_locus_symbol
Caption: cytosol/nuclear resided but highly inducible and intronless iHSP70s (HSP70/72; HSPA1A, HSPA1B, and HSPA6 loci) (**Table 1**)  Classification of human heat shock protein 70 familyHSPA1AHSPA1BHSPA6HSPA8HSPA1LHSPA2HSPA9HSPA5
Genes (8): HSPA1L HSPA2 HSPA8 HSPA9 HSPA1A HSPA5 HSPA6 HSPA1B
